Paper: PMC6928650
Source: Rummagene, which extracts columns of genes from supplementary tables. Genes are given as human symbols even where the study used another organism, and not in the table's order.

Column: ijms-20-05977.nxml--Protein
Caption: at one or more SVA subfamilies using the p-value cut-off of 1 × 10−20 (**Table 1**)  Publicly available KRAB-zinc finger protein (ZFP) binding enrichment data from ChIP-exo studies by Imbeault et al. [33]. Fifteen ZFPs were found to be significantly enriched for binding one or more SVA subfamilies at the p-value cut-off of 1 × 10−20. Six such ZFPs were located at regions found to be over-represented for SVAs. Notably, ZFPs displaying enrichment for older SVA subfamilies (SVA A–C) were only found within SVA-rich zinc finger lociSVA AZNF141ZNF736ZNF257ZNF730ZNF611ZNF28ZKSCAN5ZNF202ZNF641ZNF605ZNF558ZNF30ZNF780AZNF649ZNF334
Genes (15): ZNF141 ZNF334 ZNF780A ZNF30 ZNF641 ZNF558 ZNF202 ZKSCAN5 ZNF736 ZNF730 ZNF28 ZNF649 ZNF605 ZNF257 ZNF611
